Paper: PMC11760820
Source: Rummagene, which extracts columns of genes from supplementary tables. Genes are given as human symbols even where the study used another organism, and not in the table's order.

Column: mmc2.xlsx-Pathways-Gene
Genes (333): TAOK3, INPP4B, PDGFRB, CBL, KRAS, PTPN14, JAG2, WNT6, TLE1, RPS6KB1, RAPGEF2, ARRDC1, WTIP, MLXIPL, CCND1, CDK2, RASA1, RASGRP2, FNTA, CTNNB1, GSK3B, WNT11, TAOK1, NUMB, CSNK1D, HES4, LFNG, FZD1, ACVR2A, SNW1, SAV1, TSC1, HEY1, WNT10B, KEAP1, FZD10, MRAS, RASGRF2, MOB1B, NOTCH4, WNT1, EGFR, MLXIP, ERBB4, DCHS1, SHC3, HEY2, CDKN1B, FAT3, LLGL2, ACVR1B, NCSTN, NRAS, MFAP2, CRB1, RFNG, CDK4, SHC4, CDKN1A, RASAL1, WNT3A, NCOR2, DLL3, CDKN2C, MLX, DEPTOR, STK3, CUL3, PIK3R2, WNT2, MAPK3, DAB2IP, THBS2, AKT1S1, INSRR, CDKN2B, RASAL3, LGR5, TLE4, TCF7, NFE2L2, RPS6KA3, HEYL, NCOR1, PLXNB1, FHL1, NPRL2, HIPK2, FGFR4, RAPGEF1, MFNG, AMER1, MAP2K2, ERF, MAP2K1, CTBP2, WNT4, WNT9A, WNT7B, AXIN2, CHD4, KSR2, PEBP1, NDP, HES2, CCNE1, ERBB3, PIK3CB, AKT3, CIRSR, FZD4, CTBP1, PIK3CA, DKK2, MDM2, DTX2, SPRED3, MET, LIMD1, WNT5A, WNT5B, ARAF, RASGRP4, PIK3R1, SHC2, TCF7L1, AKT2, RICTOR, NRARP, SFRP2, LGR4, MYCL, TP53, LATS1, LATS2, IRS2, BRAF, NTRK2, MGA, FZD2, HES5, NOTCH2, WWC1, PTPN11, DTX3L, AJUBA, NF1, MAML3, CDK6, TEAD3, HDAC2, EGFL7, RBPJL, FZD8, APH1A, CNTN6, PIK3R3, DLL1, WNT8B, RB1, DKK1, SPEN, MXD4, FZD9, FGFR1, MAPKAP1, SOST, JAG1, WNT8A, FZD3, NUMBL, PSEN1, RSPO1, MXD1, PTEN, HES1, RASA3, RAF1, SPRED2, RBX1, MXI1, MLST8, SMAD2, FGFR2, E2F3, MFAP5, DLL4, RET, ATM, TAOK2, DTX3, CHD8, CCND2, WWTR1, PORCN, SMAD3, FZD7, SHC1, FZD5, PDGFRA, SOS1, APH1B, WNT16, IGF1R, DEPDC5, TCF7L2, RNF43, MAML2, TGFBR2, EIF4EBP1, TEAD1, SPRED1, DVL1, FZD6, SFRP4, PSEN2, MXD3, IRS1, RHEB, GRB2, RPTOR, LRP5, FBXW7, LEF1, WNT10A, ADAM10, SFRP1, ABL1, CCND3, AKT1, HRAS, MTOR, SCRIB, ITCH, DVL2, NF2, PPP1CA, SFRP5, ERRFI1, DTX4, RASGRF1, CDKN2A, DKK4, LLGL1, ALK, APC, RASAL2, HDAC1, MAPK1, CRB2, TEAD4, FRAT2, CUL1, CSNK1E, RAC1, CHEK2, NOTCH1, RASA2, HES3, FAT2, SKP1, KSR1, DKK3, LRP6, LZTR1, MOB1A, TGFBR1, FNTB, CREBBP, RPS6, PIN1, INSR, RBPJ, CBLB, STK4, TSC2, KIT, ERBB2, NTRK3, NOTCH3, MYCN, SMAD4, MAML1, WNT9B, RCE1, PSENEN, FRAT1, E2F1, AXIN1, MDM4, SOS2, SHOC2, PDK1, CBLC, CNTN1, FLT3, TLE3, JAK2, MNT, DLK1, FAT1, MYC, ADAM17, ICMT, YAP1, TEAD2, HMCN1, DVL3, TLE2, ARHGAP35, DNER, DTX1, ZNRF3, PEA15, STK11, MAX, DCHS2, RASGRP3, KDM5A, WNT7A, SAP30, EP300, RASGRP1, NTRK1, PPP2R1A, NPRL3, KAT2B, CRB3, ROS1, RIT1, FGFR3, FAT4, WIF1

Column: mmc3.xlsx-Sheet_1-Gene
Genes (205): CRYBG1, JAK1, AXIN1, ELF3, FGFR1, SMARCA4, SMAD2, CCNE1, MAP3K1, CHEK2, ZMIZ1, DAXX, CCSER1, TBX3, OR4F21, TGFBR2, CASZ1, APC, MLH1, H3C13, FBXL17, NCOA2, PABPC1, RYR1, AMBRA1, NF1, ACVR2A, MAP2K4, EML4, STS, RASA1, FOXO3, PARD3B, DMD, CDH1, STK11, CDKN2C, NBN, RSF1, JAK2, ARID1A, ZFX, KIT, ANKRD11, MDM2, PPM1D, WT1, NIPBL, CDK6, MYC, TSC1, CDH10, NRAS, PTEN, KDM6A, DDR2, MSH2, BRCA2, SEMG2, ERBB4, RUNX1, MCL1, MACROD2, IDH1, IL1RAPL1, TP53, TFE3, ARID5B, FOXA1, ANK1, MECOM, ARID2, FUBP1, AR, H3-3B, CDKN1A, VEGFA, TENM1, MPL, SMAD4, FLT3, ASXL1, KEAP1, PTPRD, RBM10, LMBRD2, CDK4, OR4N2, CD44, FBXW7, PBRM1, SMO, PALB2, KMT2C, TYMS, MAML2, CDKN2A, FGFR2, SRC, CSMD1, BRAF, BRCA1, MAP2K1, ATRX, NOTCH1, CCND3, CREBBP, ZFP36L2, CDK12, ZIM3, EPHA2, ZBTB10, CSF1R, SMAD3, RNF43, VHL, TBL1XR1, KRAS, SLCO1B1, FGFR3, FLCN, CD274, EP300, EZH2, ZFP36L1, RAF1, PML, CCND2, CUL3, NCOR1, TOP2A, FGF3, EGFR, SETD2, FANCM, ZNF703, ARID1B, DGCR8, LRP1B, GNA11, USP28, NRG1, FNTB, AKT1, SF3B1, ZNF217, NTRK1, B2M, NAALADL2, PUDP, FH, CYLD, PTPN13, SOX4, STAT3, TRIM51, KDM5C, KMT2A, ERBB2, IL7R, CBFB, CARD11, TG, BAP1, PDGFRB, IRF2, ATM, ZFHX3, FOXA2, TMPRSS2, CDX2, SMARCB1, CCND1, FHIT, IKBKB, ALK, MED12, TOP1, PRKN, PIK3CA, POT1, RPL22, TERT, MET, RAD21, KMT2D, KLF5, FAT1, ESR1, PSIP1, BCL9L, CTNNB1, GTF2I, HOXC13, COL2A1, GRIN2A, MYBL1, GATA6, IRS2, HLA-A, ZMYM3, RB1, TGFBR1, U2AF1, NF2
